Paper: PMC10850506
Gene lists read by software from the paper's tables and supplementary files (Rummagene). Names were converted to human gene symbols, whatever the organism studied; row order is not kept.

Column: 41598_2024_52991_MOESM9_ESM.docx-0-Gene
Genes (9): FGFR2 PIK3CA IDH1 NF1 ATM IDH2 NRAS KRAS PTCH1
